Paper: PMC6965514
Source: Rummagene, which extracts columns of genes from supplementary tables. Genes are given as human symbols even where the study used another organism, and not in the table's order.

Column: mmc1.docx-0-Gene
Caption: Supplementary data 1
Genes (8): ACTA2, ACTB, BAX, GAPDH, HSPA1A, TAGLN, TP53, TPM1
